Gene lists read by software from the paper's tables and supplementary files (Rummagene). Names were converted to human gene symbols, whatever the organism studied; row order is not kept.

Genes (25): ACAT1 ALDOA CS DLAT DLD ENO1 FH G6PD GAPDH GPI HK1 IDH3B LDHA LDHB MDH2 PFKP PGD PGM1 PKM SHMT2 SUCLG1 SUCLG2 TKFC TKT TPI1
Column: pnas.2511839122.sd01.xlsx-S1A-Unnamed_3; pnas.2511839122.sd01.xlsx-S1B-Unnamed_3; pnas.2511839122.sd02.xlsx-Sheet1-Unnamed_2

Genes (102): AHNAK ALDOA BID CACYBP CALD1 CALU CAST CAVIN1 CCT2 CCT3 CCT5 CCT6A CCT7 CDC37 CKS1B CRABP2 CTPS1 DAZAP1 DCTN2 DFFA DNAJA1 DSTN EEF1D EIF3K ENO1 EPRS1 FASN FLNA FLNC FSCN1 G6PD GAPDH GART GLRX3 GPI GSPT1 HMGN3 HNRNPA2B1 HNRNPF HNRNPK HNRNPM HSP90AB1 HSPA9 HSPD1 HSPE1 HSPH1 IDE IGFBP7 KHSRP KRT18 LASP1 LMO7 LRPPRC MAP4 MARCKS MCM7 MYL6 NAP1L1 NIT2 NONO NUDC PAICS PALLD PCBP1 PCNA PDIA3 PDLIM5 PFDN2 PFKP PKM PLIN3 PLS3 PPIF PSMC2 PSMC5 PXN RAN RPS8 RRBP1 SET SFPQ SND1 STAT3 SYNCRIP TAGLN TCP1 TLN1 TNS3 TPI1 TPM4 TRIM28 TRMT6 UBA1 UBAP2L UGDH USP14 VASP VCL VCP VIM VPS29 YWHAB
Column: pnas.2511839122.sd03.xlsx-S3A-Unnamed_1

Genes (242): ACADM ACAT2 ACLY ACTB ACTN1 ACTN4 ADAR AHNAK AIMP2 AKAP12 ALDOA ALYREF ANP32A ANXA5 AP2M1 API5 ARCN1 ARPC1B ATIC ATP5F1B ATXN2L BASP1 BCCIP BTF3 BZW1 CALD1 CALU CAPNS1 CARHSP1 CAST CAVIN1 CCT2 CCT3 CCT4 CCT5 CCT7 CCT8 CD2AP CDV3 CFL1 CNBP CNN1 COPB1 COPG1 CRIP2 CSRP1 CSTB CTSD CTTN DARS1 DCTN2 DDX5 DNAJA1 DPP3 DPYSL2 DUT DYNC1H1 DYNC1I2 ECHS1 EEF1A2 EEF1B2 EEF1D EEF2 EHD1 EIF3J EIF4A1 EIF4B EIF4G1 EIF4H EIF5B EML4 ENO1 EPRS1 FAM114A1 FASN FH FLNA FLNB FLNC FUBP1 FUS G3BP2 G6PD GAPDH GART GCN1 GDI2 GMPS GSPT1 HADHA HADHB HDGF HDLBP HINT1 HMGB2 HMGN2 HNRNPA2B1 HNRNPF HNRNPK HNRNPL HNRNPM HNRNPU HSP90AA1 HSP90AB1 HSPA4 HSPA5 HSPA8 HSPA9 HSPB1 HSPB6 HSPD1 HSPE1 IDE IPO7 IRF2BP2 JPT1 KHSRP KRT18 LASP1 LDHA LIMA1 LMO7 LPP LTA4H MACF1 MAP1B MAP4 MARCKS MARCKSL1 MATR3 MIF MTHFD1 MVP MYH10 MYH9 MYL6 MYO1C MYPN NAP1L1 NASP NEXN NSUN2 NUCLEOLIN NUDC NUDT21 OAT OLA1 OPTN P3H1 P4HB PAICS PALLD PAPSS2 PCBP1 PCNA PDLIM1 PDLIM2 PDLIM3 PDLIM5 PEA15 PGK1 PICALM PKM PLIN3 PLS3 PPIA PPP2R1A PRDX1 PRDX4 PRDX5 PRDX6 PSAP PSMA2 PSMC4 PSMD11 PSMD4 PTBP1 RANBP1 RBBP7 RBM3 RCN1 RNH1 RPL22 RPL29 RPL30 RPLP2 RPS12 RPS21 RPS8 RRBP1 RTN4 RUVBL1 S100A10 S100A11 SEC23IP SEC31A SET SF1 SF3B1 SND1 SNRPC SNX2 SNX6 SP3 SPTBN1 SQSTM1 SUPT5H TAGLN TAGLN2 TCOF1 TCP1 TES TGM2 TKT TLN1 TPD52 TPM4 TRIM28 TRMT6 TUBA1C TUBB TUBB3 TUBB8 TUFM TXN UBA1 UBA2 UBA5 UBAP2L UGDH USO1 USP5 VASP VAT1 VCL VCP VIM WDR1 XRCC5 YBX1 YWHAG ZYX
Column: pnas.2511839122.sd03.xlsx-S3B-Unnamed_1

Genes (89): AHNAK ALDOA BID CACYBP CALD1 CALU CAST CAVIN1 CCT2 CCT3 CCT5 CDC37 CKS1B CTPS1 DCTN2 DFFA DNAJA1 DSTN EEF1D EIF3K ENO1 EPRS1 FASN FLNA FLNC FSCN1 G6PD GAPDH GART GLRX3 GPI HMGN3 HNRNPA2B1 HNRNPF HNRNPK HNRNPM HSP90AB1 HSPA9 HSPD1 HSPE1 HSPH1 KHSRP KRT18 LASP1 LMO7 LRPPRC MAP4 MARCKS MCM7 MYL6 NIT2 NONO NUDC PAICS PALLD PCBP1 PCNA PDIA3 PDLIM5 PFKP PKM PLIN3 PLS3 PPIF PXN RAN RPS8 RRBP1 SET SFPQ SND1 SYNCRIP TAGLN TCP1 TLN1 TNS3 TPI1 TPM4 TRIM28 TRMT6 UBA1 UBAP2L UGDH USP14 VASP VCL VCP VIM YWHAB
Column: pnas.2511839122.sd03.xlsx-S3C-Unnamed_1

Genes (211): ACADM ACTB ACTN4 AHNAK AIMP2 AKAP12 ALDOA ALYREF ANP32A ANXA5 AP2M1 ARCN1 ARPC1B ATP5F1B ATXN2L BASP1 BCCIP BTF3 BZW1 CALD1 CALU CARHSP1 CAST CAVIN1 CCT2 CCT3 CCT4 CCT5 CCT7 CCT8 CD2AP CDV3 CFL1 CNBP CNN1 COPB1 COPG1 CRIP2 CSRP1 CSTB CTSD CTTN DARS1 DCTN2 DDX5 DNAJA1 DPP3 DPYSL2 DUT DYNC1H1 DYNC1I2 ECHS1 EEF1A2 EEF1B2 EEF1D EEF2 EHD1 EIF3J EIF4A1 EIF4B EIF4G1 EIF4H EIF5B EML4 ENO1 EPRS1 FAM114A1 FASN FH FLNA FLNB FLNC FUBP1 FUS G3BP2 G6PD GAPDH GART GDI2 HADHA HDGF HDLBP HINT1 HMGB2 HMGN2 HNRNPA2B1 HNRNPF HNRNPK HNRNPL HNRNPU HSP90AA1 HSP90AB1 HSPA4 HSPA8 HSPA9 HSPB1 HSPB6 HSPD1 HSPE1 IPO7 IRF2BP2 JPT1 KRT18 LASP1 LDHA LIMA1 LMO7 LPP MACF1 MAP1B MAP4 MARCKS MARCKSL1 MATR3 MIF MTHFD1 MVP MYH10 MYH9 MYL6 MYO1C MYPN NASP NEXN NSUN2 NUCLEOLIN NUDC NUDT21 OPTN PAICS PALLD PAPSS2 PCBP1 PCNA PDLIM1 PDLIM2 PDLIM3 PDLIM5 PEA15 PGK1 PICALM PKM PLIN3 PLS3 PPIA PRDX1 PRDX5 PRDX6 PSMA2 PSMC4 PSMD11 PTBP1 RANBP1 RBBP7 RBM3 RNH1 RPL22 RPL29 RPL30 RPLP2 RPS12 RPS21 RPS8 RRBP1 RTN4 S100A10 S100A11 SEC23IP SEC31A SET SF1 SF3B1 SND1 SNRPC SNX2 SP3 SPTBN1 SQSTM1 SUPT5H TAGLN TAGLN2 TCOF1 TCP1 TKT TLN1 TPD52 TPM4 TRIM28 TRMT6 TUBA1C TUBB TUBB3 TUBB8 TUFM TXN UBA1 UBA5 UBAP2L UGDH USO1 USP5 VASP VAT1 VCL VCP VIM WDR1 XRCC5 YBX1 YWHAG ZYX
Column: pnas.2511839122.sd03.xlsx-S3D-Unnamed_1

Genes (33): ACTN4 AHNAK ANXA1 ATP5F1B CALD1 CALU CNN3 DPYSL2 EEF1B2 ENO1 FLNC G3BP2 G6PD GAPDH HNRNPA2B1 HSPA9 HSPB1 KRT18 LGALS1 MYH9 NEXN NUCLEOLIN PDLIM1 PXN RACK1 RCN3 SF3B2 SND1 TPM4 TRIM28 TUBB TUBB6 XRCC5
Column: pnas.2511839122.sd04.xlsx-SA4-Unnamed_1

Genes (65): ACAT1 ACTN4 AIP AKAP12 ANXA1 ANXA5 ATP5F1A CALD1 CAPRIN1 CCDC50 CCT2 CFL1 CLTC CTSC CTTN DBN1 DDX1 DPYSL2 EEF1A1 EEF1B2 EEF2 EZR FLNA FUBP1 GAPDH GLRX HADHB HNRNPA3 HNRNPL HNRNPM HSPD1 KRT18 LASP1 LIMA1 LMNA MAP4 MARCKS MVP MYH9 MYL6 MYL9 PALLD PALM2AKAP2 PDIA3 PDLIM1 RACK1 RANBP1 RBM3 RPS8 RRBP1 RUVBL2 SEC22B TPD52 TPM1 TUBB TUBB6 TUBB8 UCHL1 VCL VIM WDR1 XRCC5 XRCC6 YWHAG ZPR1
Column: pnas.2511839122.sd04.xlsx-S4B-Unnamed_1

Genes (29): ACTN4 AHNAK ANXA1 ATP5F1B CALD1 CALU CNN3 DPYSL2 EEF1B2 ENO1 FLNC G3BP2 G6PD GAPDH HNRNPA2B1 HSPB1 KRT18 LGALS1 NEXN NUCLEOLIN PDLIM1 PXN RACK1 SF3B2 TPM4 TRIM28 TUBB TUBB6 XRCC5
Column: pnas.2511839122.sd04.xlsx-S4C-Unnamed_1

Genes (59): ACTN4 AKAP12 ANXA1 ANXA5 ATP5F1A CALD1 CAPRIN1 CCDC50 CCT2 CFL1 CLTC CTTN DBN1 DPYSL2 EEF1A1 EEF1B2 EEF2 EZR FLNA FUBP1 GAPDH GLRX HNRNPA3 HNRNPL HNRNPM HSPD1 KRT18 LASP1 LIMA1 LMNA MAP4 MARCKS MVP MYH9 MYL6 MYL9 PALLD PALM2AKAP2 PDIA3 PDLIM1 RACK1 RANBP1 RBM3 RPS8 RRBP1 SEC22B TPD52 TPM1 TUBB TUBB6 TUBB8 UCHL1 VCL VIM WDR1 XRCC5 XRCC6 YWHAG ZPR1
Column: pnas.2511839122.sd04.xlsx-S4D-Unnamed_1

Genes (66): AHNAK ALDOA AP2M1 ATP5F1A ATXN2L BASP1 BCCIP CALD1 CAVIN1 CCT8 CDV3 CKS1B CNBP CSRP1 DPYSL2 EEF1B2 EEF1D EEF2 EIF4B EIF4H G3BP2 GAPDH HMGN2 HNRNPA2B1 HSPB1 HSPB6 HSPD1 IPO7 KRT18 LIMA1 LMO7 LRPPRC MAP4 MARCKS MVP MYH9 NASP NEXN NONO NUCLEOLIN PALLD PCBP1 PDLIM1 PDLIM2 PDLIM5 PFKP PKM PRDX1 PSMC4 PXN RPLP2 RPS8 RRBP1 SEC22B SF3B2 SQSTM1 SUPT5H TRIM28 TUBA1C TUBB TUFM TXN UBA5 VIM XRCC5 YBX1
Column: pnas.2511839122.sd06.xlsx-Sheet1-Unnamed_1

Paper: PMC12773754
